Paper: PMC7881277
Source: Rummagene, which extracts columns of genes from supplementary tables. Genes are given as human symbols even where the study used another organism, and not in the table's order.

Column: tvst-10-2-12_s001.docx-1-Target_Gene
Caption: analyze the miRNAs most relevant to apoptosis, the functional gene grouping, as shown in **Supplementary Table S5**  Supplement 1
Genes (13): CSK, DNMT1, DNPEP, FGF2, FGF9, HDAC4, IGFBP5, MMP13, OSTM1, PDGFRA, SOX2, TGFBR1, VEGFA

Column: tvst-10-2-12_s001.docx-2-Target_Gene
Caption: analyze the miRNAs most relevant to apoptosis, the functional gene grouping, as shown in **Supplementary Table S5**  Supplement 1
Genes (30): ABCA1, ARIH2, ATXN1, BCL2L11, BMPR2, CCN2, CCND1, CUL5, DPYSL2, ERBB4, ESR1, HOXA5, KAT2B, KIT, MECP2, MSMO1, MYCN, NR4A2, PRMT5, PSAP, PTEN, RAB13, SMAD4, SOCS1, SUZ12, TGFBR2, THBS1, TLR2, TNF, VPS4B

Column: tvst-10-2-12_s001.docx-3-Target_Gene
Caption: analyze the miRNAs most relevant to apoptosis, the functional gene grouping, as shown in **Supplementary Table S5**  Supplement 1
Genes (29): ADAM9, CCNE2, CRK, CXCL12, DNMT1, E2F1, EGFL7, HOXA9, IGFBP2, IRS1, KRAS, MERTK, MMP7, PIK3CG, PIK3R2, PITPNC1, PLK2, PTPN7, RGS3, SLC45A3, SLC7A5, SOX2, SPRED1, TEK, TOM1, TWF1, TWF2, VCAM1, VEGFA
